Paper: PMC12203143
Source: Rummagene, which extracts columns of genes from supplementary tables. Genes are given as human symbols even where the study used another organism, and not in the table's order.

Column: APT-62-146-s001.docx-1-Gene
Genes (17): ACACA APOC3 APOE LDLR LEPR LYN MTTP PCSK9 PLTP S100A8 SDC1 SDC2 SQLE SREBF1 STAT3 TM6SF2 VLDLR
